Paper: PMC5074419
Source: Rummagene, which extracts columns of genes from supplementary tables. Genes are given as human symbols even where the study used another organism, and not in the table's order.

Column: v1.xml-Table_4-Gene_Expression_Marker; v1.xml-Table_5-Gene_Expression_Marker
Genes (5): COL10A1, INHBA, BGN, ACTA2, NID1
